Gene lists read by software from the paper's tables and supplementary files (Rummagene). Names were converted to human gene symbols, whatever the organism studied; row order is not kept.

Genes (7): CNR1 CNR2 FCGR2A FCGR2B FCGR2C FCGR3A FCGR3B
Column: fimmu-10-00185.nxml--Variant
Caption: SNPs except the FCGR3A-V158F SNP, which had no difference in frequency among all groups (**Table 1**)  Frequencies of CNVs (CNRs, proportion of individuals with that number of copies is shown) and SNPs (allele frequencies are shown)CNR1FCGR3B + FCGR2CCNR2FCGR3A + FCGR2CCNR3FCGR2AFCGR3AFCGR2CPromoter haplotypeFCGR3BFCGR2B

Paper: PMC6437109
